Gene lists read by software from the paper's tables and supplementary files (Rummagene). Names were converted to human gene symbols, whatever the organism studied; row order is not kept.

Genes (9): USP21 USP13 CYLD OTUD5 AMFR RHBDF2 EIF3F TRIM32 USP44
Column: fnmol-15-1081288.nxml--Molecules
Caption: hydrolyzes the K27/63-linked polyubiquitin chain on STING to negatively regulate the production of IFN-I (**Table 1**)  Summary of molecules associated with ubiquitination of STING and regulation of STING activityAMFREIF3S5OTUD5CYLDUSP44TRIM32iRhom2USP13USP21

Paper: PMC9846240
